Gene lists read by software from the paper's tables and supplementary files (Rummagene). Names were converted to human gene symbols, whatever the organism studied; row order is not kept.

Genes (5): CD27, KRT14, KRT3, KRT7, SLC25A5
Column: fpls-07-01924.nxml--Samples
Caption: Table **1**  Statistics of the reads in the present studyP0CK3CK7CK14T3T7T14

Paper: PMC5174095
